Paper: PMC12749751
Gene lists read by software from the paper's tables and supplementary files (Rummagene). Names were converted to human gene symbols, whatever the organism studied; row order is not kept.

Column: 41698_2025_1187_MOESM4_ESM.xlsx-tumor_budding-Supplementary_Table_S3_The_marker_gene_lists_of_tumor_budding
Genes (165): A4GALT, ABCA6, ACTG2, ADAM12, AHNAK2, AKAP12, ALPK2, ANK2, ANXA1, AOC3, APC, ARHGAP29, ARHGAP31, ARHGEF17, ATP2B4, BMAL2, BNC2, CALD1, CCDC8, CCDC80, CD109, CD163, CDC42BPA, CDK14, CEP170, CHST11, CIITA, COLEC12, CYP1B1, DCBLD2, DDR2, DES, DOCK4, DPYSL3, DZIP1, ELK3, EMP1, EVC, EVI2B, EVL, FAT1, FBXO32, FCGR2B, FER, FERMT2, FGFR1, FLT4, FMNL3, FOXC1, GBP5, GFPT2, GGT5, GLIS2, GPC6, GPSM1, GSTM2, GUCY1A1, GULP1, HDAC9, HEG1, HLA-DPB1, HLA-DRA, IFI16, IL6ST, IL7R, ISG20, ITGA2, ITGA6, ITGAV, ITGB1, ITGB5, ITPR1, JAM2, KCNMA1, KIFC3, KLF6, KRT17, KRT7, KRT80, LAMA4, LAMA5, LAMB1, LAMB3, LAMC1, LAMC2, LAMC3, LRRK2, LYST, MALT1, MAP1B, MEIS1, MEIS2, MGAT3, MMP19, MPDZ, MSLN, MYH11, MYLK, MYO5A, NAV3, NCF2, NCKAP1L, NEXN, NIN, NLRP1, NLRP3, NOTCH4, NOX4, NR3C1, NRP1, NRP2, OSMR, PALLD, PARVG, PCDH7, PDE4B, PDLIM7, PHLDB2, PLK2, PLK3, PLXND1, PPFIBP1, PREX2, PRRX1, PTPRM, QKI, RAI14, RGS2, ROR2, RUNX2, SAMD4A, SAMD9, SCEL, SEMA7A, SFRP2, SGIP1, SLC15A3, SLC2A3, SLC4A11, SPART, STAB1, SVIL, SYNE1, SYNM, SYNPO2, TAGLN, TANC2, TBC1D9, TEK, TIE1, TLN1, TLR1, TNS1, TRIO, TRPS1, TUBA1A, TYROBP, UCHL1, UNC13D, VIM, WNT11, WWC2, ZEB1, ZEB2, ZNF469

Column: 41698_2025_1187_MOESM4_ESM.xlsx-EpiHR-Supplementary_Table_S3_The_marker_gene_lists_of_EpiHR
Genes (96): ANXA3, BAIAP2, C19orf33, C1orf116, CAMK2N1, CAPN12, CLSTN2, COL17A1, COLEC10, CTSE, DDR1, DISP2, EPHA2, EPS8L1, EXOC7, FBXL13, FBXL14, FLRT1, FXYD4, GABRP, GAS6, GDPD3, GJB3, GPRC5A, GSTA1, GSTA2, H2BC21, HOXA4, HOXB8, ITGA3, KCNK3, KCNN4, KLK10, KLK11, KLK5, KLK6, KLK7, KLK8, KRT17, KRT19, KRT6A, KRT6B, KRT80, LAMA3, LAMB3, LAMC2, LEMD1, LINGO1, LMO7, MAGI2, MAPK3, MID1IP1, MMP7, MROH6, MSLN, MYBPC1, NALF1, NGRN, NXF3, PAEP, PLA2G10, PNPLA2, PPL, PRPH, PRSS22, PSORS1C1, RASAL1, RHBDL2, RHOD, RIMBP2, RIN1, RIPK4, RNF39, S100A2, SACK1A, SCEL, SCGN, SCNN1A, SEMA4B, SERPINB5, SEZ6L2, SFTA2, SLC20A1, SLC25A25, SLC2A1, SLC67A1, SLPI, SNX24, SPINT1, TACSTD2, TM4SF4, TNFRSF21, VGLL1, VSIG2, WFDC3, ZNF185
